Paper: PMC7501116
Gene lists read by software from the paper's tables and supplementary files (Rummagene). Names were converted to human gene symbols, whatever the organism studied; row order is not kept.

Column: 467_2019_Article_4371.nxml--Gene
Caption: Bartter syndrome (BS) was first described in **1**  Bartter, Gitelman, and EAST syndrome classification according to gene defect and clinical manifestationNKCC2KCNJ1ClC-KbBarttinClC-Ka and ClC-KbMAGE-D2NCCTKir4.1
Genes (7): BSND, CLCNKB, KCNJ1, KCNJ10, MAGED2, SLC12A1, SLC12A3

Column: 467_2019_Article_4371.nxml--Protein
Genes (5): CLCNKB, KCNJ1, MAGED2, SLC12A1, SLC12A3
